Source: Rummagene, which extracts columns of genes from supplementary tables. Genes are given as human symbols even where the study used another organism, and not in the table's order.

Genes (5): ASIC1, ASIC2, ASIC3, ASIC4, ASIC5
Column: KCHL_15_1852831.nxml--Amiloride_Gene_Code
Caption: ~30% with other ASIC subunits (by contrast, ASIC1-4 share at least 50% amino homogeneity, **Table 2**)  Human ASIC Family Homogeneity. Calculated in Clustal Omega using UniProt amino acid sequencesASIC1aASIC1bASIC2aASIC2bASIC3ASIC4ASIC5

Paper: PMC7801124
